Paper: PMC13538445
Source: Rummagene, which extracts columns of genes from supplementary tables. Genes are given as human symbols even where the study used another organism, and not in the table's order.

Column: Data_Sheet_1.PDF-44-Gene
Genes (5): PHGDH FASN PSAT1 GAD1 TDO2
